Paper: PMC10599270
Gene lists read by software from the paper's tables and supplementary files (Rummagene). Names were converted to human gene symbols, whatever the organism studied; row order is not kept.

Column: cureus-0015-00000045917.nxml--Gene_Abbreviation
Caption: Gene abbreviations in the articleFLT3IDH1IDH2TP53NPM1DNMT3AASXL1DDX41CEBPAPHF6PTPN11SETBP1SRSF2U2AF1SMC3BCORJAK2NRASSTAG2WT1EZH2KRASTET2
Genes (23): ASXL1, BCOR, CEBPA, DDX41, DNMT3A, EZH2, FLT3, IDH1, IDH2, JAK2, KRAS, NPM1, NRAS, PHF6, PTPN11, SETBP1, SMC3, SRSF2, STAG2, TET2, TP53, U2AF1, WT1
